Paper: PMC11746948
Source: Rummagene, which extracts columns of genes from supplementary tables. Genes are given as human symbols even where the study used another organism, and not in the table's order.

Column: 41467_2025_56344_MOESM1_ESM.pdf-0-Gene_name
Genes (11): ABHD10, ABHD17A, ABHD17B, ABHD17C, ACSL1, ACSL4, GAPDH, GPX4, PTGS2, SLC7A11, ZDHHC20

Column: 41467_2025_56344_MOESM1_ESM.pdf-1-Target_gene
Genes (5): ABHD10, ABHD17A, ABHD17B, ABHD17C, ZDHHC20

Column: 41467_2025_56344_MOESM7_ESM.xlsx-Supplementary_Fig_4-Supplementary_Fig_4c
Genes (39): ACACA, ACSL1, ACSL3, ACSL4, AIFM2, ALOX12, ALOX15B, CARS1, CD36, CHAC1, DHODH, DPP4, FADS2, FTH1, FTL, GCH1, GCLC, GCLM, GLS2, GPX4, GSS, LPCAT3, LTF, NCOA4, NFE2L2, NOX1, PEBP1, POR, PROM2, SCD, SLC11A2, SLC1A5, SLC38A1, SLC3A2, SLC40A1, SLC7A11, STEAP3, TF, TFRC
